Paper: PMC10009951
Gene lists read by software from the paper's tables and supplementary files (Rummagene). Names were converted to human gene symbols, whatever the organism studied; row order is not kept.

Column: 40104_2023_828_MOESM1_ESM.docx-0-Genes
Caption: Additional file 1: Table S1. Sequences for real-time PCR primers
Genes (18): ABCA1, ABCB11, ABCG1, ABCG5, ABCG8, ACOX1, CAV1, CD36, CYP27A1, CYP7A1, CYP7B1, CYP8B1, DGAT1, DGAT2, FASN, NR1H4, SCARB1, SLC27A1
